Paper: PMC8773899
Source: Rummagene, which extracts columns of genes from supplementary tables. Genes are given as human symbols even where the study used another organism, and not in the table's order.

Column: cells-11-00259.nxml--Gene
Caption: digested with DNase. Then DNase-digested RNA was analyzed by real-time PCR using the primers (**Table 1**)  List of primers used in this studyGAPDHAntisenseCytochrome CCaspase 3Caspase 8Caspase 9P53BADBIDBAXBCL2BCL-XLBAK
Genes (7): BAD, BAK1, BAX, BCL2, BID, GAPDH, TP53
